Gene lists read by software from the paper's tables and supplementary files (Rummagene). Names were converted to human gene symbols, whatever the organism studied; row order is not kept.

Genes (29): NAV1 MEDAG CACNA1C ISYNA1 RPL23A SIX2 SFRP4 LSP1 GPT2 SH3RF2 ING3 TBX4 ALX1 CD74 ESRP1 HSPA2 CDYL CD93 LAMA3 LIMCH1 COBL CCDC68 LZTS3 ANXA2 HOXA5 FES NTRK1 NOS2 NECTIN4
Column: ERC-19-0347.nxml--Name
Caption: CAF, we recognized genes that had reported roles in tumor progression, suppression, and metastasis (**Table 1**)  Differential promoter methylation of genes in prostatic CAF and NAF cells with roles as oncogene, tumor suppressor, and metastasisOncogeneMEDAGALX1CACNA1CGPT2HSPA2PVRL4LAMA3NOS2FOXD2-AS1SFRP4SH3RF2CD74COBLNAV1B3GNT1CD93NTRK1SIX2Tumor suppressorFESLSP1LIMCH1CDYLCCDC68ISYNA1LZTS3ING3TBX4RPL23AHOXA5MetastasisESRP1ANXA2

Paper: PMC6859444
